Source: Rummagene, which extracts columns of genes from supplementary tables. Genes are given as human symbols even where the study used another organism, and not in the table's order.

Genes (17): CD83, TLR2, IL12B, IL23R, IL33R, IL10, AQP1, TLR9, CD34, IFNGR1, IL2RG, NOD1, NFKB2, HP, MYD88, LY96, IL17B
Column: main.nxml--Treatment_Comparison
Caption: male offspring, immune response was also one of the top enriched pathways across treatments (**Table 6**)  Differentially expressed male offspring adrenal genes pertaining to immune function in pigs that were fed a low-quality protein diet and were from sows supplemented with AL, FO or CO then challenged with LPS or saline (n ​= ​4 for FO ​+ ​CON, n ​= ​3 for all other treatments)ALa+LPSb vs AL ​+ ​CONcIFNGR1SLA-DRALY96CD83MYD88SLA-DQA1IL10IL1RL1NFKB2IL17BSLA-DRB1FOd+LPS vs FO ​+ ​CONHPCOe+LPS vs CO ​+ ​CONAL ​+ ​LPS vs CO ​+ ​LPSCD34SLA-DOBAL ​+ ​CON vs CO ​+ ​CONSLA-DOAIL2RGTLR2FO ​+ ​LPS vs CO ​+ ​LPSFO ​+ ​CON vs CO ​+ ​CONNOD1TLR9IL12BIL23RAL ​+ ​LPS vs FO ​+ ​LPS

Paper: PMC8474508
